Source: Rummagene, which extracts columns of genes from supplementary tables. Genes are given as human symbols even where the study used another organism, and not in the table's order.

Genes (14): BARD1 BCL2L11 CTNNA1 DNAJC15 FOXP1 MLH1 OCA2 PIGN PKHD1 RB1 SLC2A5 SLC3A1 SLC7A2 WASF1
Column: 41467_2025_Article_57312.nxml-Table_1-Genes; 41467_2025_Article_57312.nxml-Table_2-Gene_name; 41467_2025_57312_MOESM1_ESM.pdf-8-Gene_name

Genes (5): BARD1 BTBD7 DNAH9 OCA2 SLC2A5
Column: 41467_2025_57312_MOESM1_ESM.pdf-2-Unnamed_0; 41467_2025_57312_MOESM2_ESM.pdf-5-Unnamed_0

Genes (22): ADAM2 ATAD2 BARD1 BCKDHB BCL2L11 BIRC6 COL4A2 DNAJC15 F5 FKBP9 FOXP1 GGA2 HDAC9 LTBP1 MLH1 OAS3 RB1 SELP SLC2A5 SLC7A2 TULP2 WASF1
Column: 41467_2025_57312_MOESM1_ESM.pdf-6-Gene_name

Genes (8): AK8 CTNNA1 DST KCTD3 MECOM PHC3 PKHD1 PRKACA
Column: 41467_2025_57312_MOESM1_ESM.pdf-7-NSD3

Genes (8): DST FOXP1 KCTD3 OCA2 PKHD1 SLC3A1 SLC7A2 WASF1
Column: 41467_2025_57312_MOESM1_ESM.pdf-9-gene

Genes (10): BARD1 BCL2L11 BIRC6 COL4A1 DNAJC15 OCA2 PIGN SLC2A5 SLC3A1 SLC7A2
Column: 41467_2025_57312_MOESM1_ESM.pdf-10-Gene_name

Genes (16): ADAM2 DNAJC15 MLH1 NBEA OAS3 OCA2 PIGN POLR2C RB1 SELP SLC2A5 SLC3A1 SLC7A2 TULP2 WASF1 WDR43
Column: 41467_2025_57312_MOESM4_ESM.xlsx-Supplementary_Data1-Gene_name

Genes (35): ADAM2 ATAD2 BARD1 BCKDHB BCL2L11 BIRC6 COL4A1 COL4A2 CRYZ CTNNA1 DNAJC15 DST F5 FKBP9 FOXP1 GGA2 HDAC9 LTBP1 MECOM MLH1 NBEA NPM1 NSD3 NUSAP1 OAS3 PKHD1 POLR2C PRKACA RB1 SELP SLC2A5 SLC7A2 TULP2 WASF1 WDR43
Column: 41467_2025_57312_MOESM5_ESM.xlsx-Supplementary_Data2-gene_ID; 41467_2025_57312_MOESM5_ESM.xlsx-Supplementary_Data2-gene_name

Genes (7): BCL2L11 COL4A1 COL4A2 FOXP1 MLH1 PHC3 PRKACA
Column: 41467_2025_57312_MOESM8_ESM.xlsx-FigureS18-Unnamed_1

Paper: PMC11893795
